Paper: PMC12884169
Gene lists read by software from the paper's tables and supplementary files (Rummagene). Names were converted to human gene symbols, whatever the organism studied; row order is not kept.

Column: Table2.xlsx-List_of_all_DEmRNAs-Unnamed_0
Genes (423): OPA3, UBALD1, ATP13A4, UCK2, UBASH3A, GEMIN6, TPMT, RRP7A, NKIRAS1, CEP20, TLR8, F8A1, NENF, SLC9B2, HDAC7, CMC2, CNOT10, PPP1R10, RPL29, PIDD1, NAB2, ZDHHC24, FBN2, FAM153A, NDUFB10, CCR2, BLMH, TLR1, SERPINB1, LRCH4, BBS7, RPLP1, ZFPM1, IDUA, MSH6, NCOR2, DUSP18, CDKL1, HMGCS1, VNN2, CACTIN, MEN1, SOD1, BIN1, ARFIP1, TMEM18, STXBP2, TM9SF3, CC2D1A, NUDT17, SKI, IER3, LRRC75A, GCNA, CPSF3, RPS3A, LPAR6, MAIP1, HFE, HNRNPLL, GAR1, BICDL1, UBE2I, ERMN, MED22, NDRG2, GPKOW, GVQW3, ANKRD36, RPS19, TRAT1, PHF13, FAM3C, GEMIN8, PIM3, PPP1R21, VDAC2, CCDC137, FBRSL1, ZYX, CTSD, ARPC5, ZNF280C, CCNG1, LSS, CCDC7, ZC3H4, CCZ1B, EEPD1, PEX2, NFKB2, SYCP3, TNFRSF14, TSPAN32, DOCK3, TTC32, FAM219A, DIP2C, RTN4IP1, ZCRB1, ENDOV, FAF1, AP4E1, TMSB4X, YPEL3, ABCD3, POU2AF1, SPIB, BTF3L4, IFT54, GAL3ST4, BDH1, UTP14A, NOC4L, GTF2E2, S100A8, RNF138, TNK2, LSM1, ACAT2, MAPDA, SMN1, NOP14, KLF2, COX5A, PPRC1, E4F1, STX2, LENG8, KLC2, RUVBL1, TMT1A, GNAQ, FBXL5, RPS6KC1, CASP1, CFAP70, VPS54, GPR171, GORASP1, AIG1, CCDC159, EIF4EBP1, FAAP20, PRR12, ABRAXAS2, ASCC2, PNKP, GTF2IRD2B, CRELD1, H1-2, H4C5, IL11RA, MARCKSL1, TIMM22, FASTKD2, LRRC37A3, SCAF1, JUND, MYL12B, DDX60L, ALKBH8, SLC10A7, MS4A7, L3MBTL4, ATP5IF1, GLB1, MPZL3, USO1, MDC1, SH3PXD2A, CRYBG3, ARRDC5, LIG1, C10orf143, PDCD6, ARPC3, RBMX2, DNAJC2, ZBTB17, GSDMB, NUP42, TMEM161B, AEBP2, BTG3, PTGDR, TNFSF13B, SMARCC2, OTUD5, SF3B4, GATA3, IFT122, CWF19L2, C9orf78, COPB1, FHIP2A, EIF5B, YDJC, UBN1, JUN, ADAMTS17, RPL21, SLC40A1, CTSO, CERS4, METTL8, PNN, UBE2L6, TMEM87B, CD302, PRICKLE3, RTCA, PRR3, MAP1LC3B, CCDC92, UBE3D, TRIR, S1PR5, RPS27L, PTS, TSLIG3B, MFSD8, FANCF, TIMCC, RNF125, MATCAP1, MINK1, HADHB, WDR44, VDAC1, RPL39, SF3A2, BNC2, PIM2, DDX54, FOSB, RUSF1, CUEDC1, NFKBIA, RPL34, RPL24, RPS26, PURB, ENSA, ETS1, NEO1, CASP6, DAZAP1, PLRG1, ZNF580, UGCG, JUNB, SLC17A9, ZFP14, TSLIG2, MSTO1, IFT20, DHODH, NUBPL, PPP3R1, DENND1C, USE1, ADGRE1, FOS, CHERP, PCGF5, EBF1, USP21, FDX1, MBD6, SLC30A9, PEBP1, C2CD2L, ZNF526, PDCL3, PCGF3, PARK7, DOT1L, RBCK1, DNAJB9, LTO1, SLC39A10, NEMP1, SYTL1, SPTSSA, PIP5K1C, PFN1, RILPL2, TAGLN, MUL1, ZNF668, MUS81, S100Z, PRKRIP1, CDC37, YBX3, ARHGAP18, CAB39L, NDUFS7, DNAL1, CYRIA, RPS18, BLOC1S6, PMS2, METTL2A, TPPP3, ATXN10, TNFRSF25, PRPSAP2, TIMM17A, KYNU, CDC50A, MAP3K14, PARM1, NSMCE3, SOCS3, NOLC1, MED18, SRR, PCED1A, MTERF2, SPI1, UTP15, MTFR1, WDR75, HIVEP3, EVA1C, CRTC2, TRIM66, HLA-C, LTBP3, PUS7, DCAF11, PRDM15, ZNF587, PLAAT3, NUP133, TMUB1, TGFB1, CIT, GOLGA5, DCTN4, AHDC1, TSHZ2, KLHL11, COQ7, RNF166, CEPT1, CLIP2, AGFG2, MRPS18C, EIF4E3, PPCDC, SDCBP, TKFC, CPNE3, NIPA1, C1orf50, DDRGK1, PRIM1, OSTM1, CERS6, THAP11, RPL23, NAP1L2, B4GALT7, UBALD2, YBX1, SUMF1, ETAA1, SYNCRIP, NOMO3, SHFL, SIRAL2, UBE2V2, COX7A2L, ZBTB16, SPRYD7, SUMO1, ABCB8, ATG2A, CDK16, GAN, ADAMTSL4, KATNBL1, POLR1C, SIKE1, C12orf75, RMDN3, ZNF512, RGS2, AUTS2, QTRT2, RARA, CLASRP, ATF7IP2, GCNT1, ZNF493, CRIP3, CENPT, TMEM50A, EXTL3, CCR1, IFT25, CNOT12, EPHA1, CNPY4, KATNAL1, TMEM168, PDIA4, POM121C, TAPBP, PER1, RPS27A, DIABLO, IAH1, MANF, RNF44, GMIP, BTG2, PLEKHA5, WDR3, DMAC2L

Column: Table2.xlsx-List_of_all_DEmRNAs-genename
Genes (426): BICDL1, ADAMTSL4, UCK2, TMSB4X, DNAJB9, S1PR5, SRR, ALKBH8, NAB2, TNFRSF14, B4GALT7, KYNU, CRYBG3, TPMT, SPTSSA, FDX1, NSMCE3, PRIM1, PRKRIP1, JUND, QTRT2, IL11RA, L3MBTL4, PCGF5, TRAT1, PIM2, TMEM168, SYTL1, NUP133, NAP1L2, IDUA, ACAT2, RUSF1, EBF1, KLHL11, GNAQ, RBMX2, TMEM50A, DENND1C, GOLGA5, JUN, CCDC159, UBE2V2, PEBP1, FASTKD2, ANKRD36, RPL34, VDAC2, BTF3L4, GAL3ST4, TMEM18, TLR1, SYCP3, CASP6, GATA3, NIPA1, CC2D1A, IFT25, NEMP1, TMT1A, TSHZ2, DDX60L, DNAL1, EXTL3, RPL21, PER1, SLC17A9, ZNF587, CTSD, TMEM87B, MYL12B, GTF2IRD2B, PDIA4, TSLIG3B, PMS2, ENDOV, PUS7, VNN2, BNC2, ZNF580, IFT20, ZYX, RPS27A, GSDMB, ARPC3, BDH1, SIRAL2, TLR8, DIABLO, SLC40A1, FOSB, PPP1R21, ZNF512, UBE2L6, GCNA, MFSD8, RBCK1, PURB, IER3, AP4E1, TM9SF3, METTL8, ARFIP1, PPP1R10, SIKE1, POU2AF1, BLMH, USE1, LRRC37A3, COPB1, HADHB, UBE2I, LIG1, IFT122, KATNAL1, DNAJC2, GAN, FBXL5, HNRNPLL, NCOR2, RTCA, SH3PXD2A, RILPL2, PEX2, COQ7, SHFL, MAP3K14, NEO1, ARPC5, OSTM1, DCTN4, FAM219A, MEN1, ENSA, ETS1, FAF1, MRPS18C, VPS54, PRPSAP2, ZNF280C, GTF2E2, ABRAXAS2, RNF166, SOCS3, CLIP2, RNF44, PDCL3, CIT, PTGDR, YPEL3, MUS81, EPHA1, NUDT17, GLB1, MBD6, ATG2A, BIN1, LSS, CENPT, ATF7IP2, ZNF668, MARCKSL1, BTG3, MPZL3, POLR1C, WDR75, MSH6, GMIP, PHF13, EVA1C, TMEM161B, MTERF2, CCDC7, BLOC1S6, HLA-C, GORASP1, UBALD2, STXBP2, PCED1A, UBN1, USP21, AHDC1, SERPINB1, UBALD1, MSTO1, AUTS2, ZNF493, RPS18, PIM3, TPPP3, AEBP2, C2CD2L, RPS6KC1, EIF4EBP1, MT-CO2, PFN1, PIDD1, ARHGAP18, CDC50A, TAPBP, HDAC7, RGS2, TGFB1, ARRDC5, TAGLN, DOCK3, CACTIN, NOMO3, CPNE3, CWF19L2, CNOT12, YBX1, CMC2, TRIR, CRELD1, MUL1, GAR1, SF3B4, PARK7, MDC1, SPIB, NDUFB10, DOT1L, UTP15, KATNBL1, PLAAT3, ABCD3, MAPDA, ETAA1, CDKL1, RNF138, STX2, SF3A2, CUEDC1, C9orf78, POM121C, LTO1, CRIP3, PCGF3, H4C5, THAP11, RPL23, BTG2, LPAR6, MAIP1, TIMCC, NUP42, RPL24, C10orf143, DDX54, ZNF526, PNKP, SUMO1, PLEKHA5, TIMM22, VDAC1, ERMN, LTBP3, CCDC137, WDR44, HFE, PLRG1, SCNM1, TNFSF13B, SCAF1, CFAP70, ADGRE1, IAH1, MS4A7, TIMM17A, PIP5K1C, CAB39L, CLASRP, RMDN3, ZCRB1, ATXN10, YBX3, PRR3, UGCG, NFKB2, RPL39, NDUFS7, AGFG2, TKFC, RPS27L, MANF, BBS7, UBE3D, CDK16, RARA, MINK1, PTS, NENF, SMN1, TSLIG2, RPS26, RTN4IP1, CRTC2, FOS, ZBTB16, FHIP2A, IFT54, CCR2, CCNG1, GPKOW, AIG1, PNN, RPS3A, CYRIA, FAAP20, GPR171, CEP20, UTP14A, DUSP18, DMAC2L, TMUB1, CCDC92, F8A1, GVQW3, ADAMTS17, PPCDC, RPL29, GEMIN8, ZC3H4, GEMIN6, RRP7A, OPA3, CNOT10, LENG8, SLC9B2, PRR12, CD302, MED18, S100Z, CDC37, CPSF3, SLC30A9, FBRSL1, LRRC75A, SOD1, RPLP1, LRCH4, JUNB, E4F1, WDR3, SYNCRIP, SLC39A10, HMGCS1, SKI, PRDM15, NOP14, SUMF1, CEPT1, ZFPM1, ATP5IF1, KLF2, DAZAP1, NKIRAS1, RPS19, PPRC1, ZBTB17, MATCAP1, SMARCC2, GCNT1, RUVBL1, FAM3C, PDCD6, ABCB8, ATP13A4, COX7A2L, PARM1, EIF4E3, TNK2, CASP1, MTFR1, DIP2C, TNFRSF25, MAP1LC3B, S100A8, CNPY4, FBN2, PRICKLE3, COX5A, LSM1, USO1, SLC10A7, CTSO, RNF125, OTUD5, FANCF, NFKBIA, EIF5B, KLC2, YDJC, HIVEP3, ZFP14, UBASH3A, NOC4L, CCR1, SDCBP, ASCC2, TSPAN32, H1-2, ZDHHC24, TRIM66, CERS6, TTC32, CCZ1B, CERS4, MED22, C12orf75, MT-ND4, EEPD1, METTL2A, SPRYD7, PPP3R1, NUBPL, NDRG2, CHERP, C1orf50, FAM153A, SPI1, DHODH, DDRGK1, NOLC1, DCAF11

Column: Table2.xlsx-AUC_and_CI_for_key_DEmRNAs-Biomarker
Genes (10): RPS3A, RPL34, RPS18, RPL21, RPL23, RPLP1, RPS19, RPS26, RPS27A, RPL29

Column: Table3.xlsx-Correlation_for_miRNAmRNA_pairs-geneName
Genes (257): PER1, CCDC137, NEO1, FAF1, CLIP2, MAP3K14, RPS3A, PPP3R1, NUP42, DDX54, NSMCE3, KLF2, SUMO1, YBX3, SLC17A9, BICDL1, CACTIN, PCGF3, SUMF1, ETS1, PHF13, BBS7, CPSF3, PCGF5, RARA, ZC3H4, PEX2, TMUB1, GEMIN6, HDAC7, DIP2C, BTG3, SH3PXD2A, POM121C, PRPSAP2, RNF166, SPRYD7, CRTC2, FBN2, STXBP2, PIM3, RMDN3, ATXN10, USO1, NCOR2, RNF44, TMT1A, GNAQ, OTUD5, MANF, MEN1, HIVEP3, ZDHHC24, ZNF526, AHDC1, NKIRAS1, PRKRIP1, FDX1, UBE2L6, PTS, FOS, NUBPL, FOSB, COX5A, HLA-C, BIN1, BTG2, ARHGAP18, TRIR, SIKE1, FAAP20, WDR44, TSLIG3B, BTF3L4, AIG1, WDR75, PEBP1, THAP11, UBE2V2, SOCS3, RPL34, IFT122, FBXL5, PDCD6, TRIM66, SF3B4, PCED1A, ZNF668, GATA3, SKI, MATCAP1, DNAL1, ARPC5, ENDOV, FAM3C, ASCC2, DCTN4, ABCB8, PNN, SIRAL2, OSTM1, NOLC1, RPS6KC1, RUSF1, LENG8, GORASP1, VPS54, CERS6, PRIM1, AUTS2, SLC30A9, ARFIP1, SLC10A7, SOD1, UBALD1, CD302, CDK16, PLEKHA5, RPS27A, ZBTB16, ZNF493, KATNAL1, TSLIG2, NDRG2, WDR3, ATG2A, SMARCC2, CPNE3, ZYX, FASTKD2, NEMP1, NAP1L2, GAN, LIG1, TMEM87B, CC2D1A, JUNB, NIPA1, AP4E1, JUN, FAM219A, C1orf50, TMSB4X, SYNCRIP, ERMN, PURB, MUL1, CNOT12, SDCBP, MAP1LC3B, PRR12, JUND, EXTL3, ZFP14, IAH1, COX7A2L, AEBP2, CHERP, YDJC, QTRT2, TIMM17A, C2CD2L, EIF5B, VDAC2, CCNG1, DDX60L, PPRC1, KLC2, MSH6, EBF1, CMC2, HNRNPLL, RNF138, PRICKLE3, MBD6, PPCDC, ARPC3, FANCF, DNAJB9, SLC39A10, MINK1, CDC50A, TIMCC, ACAT2, SHFL, HMGCS1, TAGLN, RGS2, BLOC1S6, STX2, MED22, AGFG2, EIF4EBP1, TMEM168, SCAF1, DAZAP1, TMEM50A, ZNF580, RUVBL1, BLMH, ZNF280C, SLC40A1, MYL12B, PIM2, ATP5IF1, MPZL3, DOT1L, UGCG, CIT, TNK2, MFSD8, UBE2I, PIP5K1C, TMEM161B, UBN1, PDIA4, IFT20, GLB1, UCK2, ZNF587, PRDM15, SPTSSA, OPA3, LSS, PARM1, UBALD2, SCNM1, GCNT1, CEPT1, LTBP3, NAB2, KATNBL1, ENSA, TM9SF3, TMEM18, CRELD1, RPL23, MTFR1, DMAC2L, VDAC1, ZNF512, MARCKSL1, EVA1C, PARK7, CTSD, ABCD3, C9orf78, FBRSL1, RBCK1, CRYBG3, DOCK3, FHIP2A, GMIP, METTL8, YPEL3, NFKB2, COPB1

Column: Table4.xlsx-List_of_all_DEPs-GeneName
Genes (20): APOC1, KRT1, PVR, FN1, HBA2, A2M, IGL, JCHAIN, TF, FUCA2, PRG4, ALDOB, LYZ, KRT14, APOA1, KRT2, KRT10, ORM1, APOL1, HP

Column: Table4.xlsx-GO_MF_enrichment_for_DEPs-geneID
Genes (14): APOC1, PRG4, LYZ, HP, FN1, APOL1, A2M, JCHAIN, KRT14, PVR, TF, APOA1, HBA2, ALDOB

Column: Table4.xlsx-AUC_and_CI_for_key_DEPs-Biomarker
Genes (10): FN1, APOC1, A2M, HP, HBA2, ORM1, APOA1, LYZ, APOL1, TF

Column: Table4.xlsx-MM_and_GS_for_each_proteins-genename
Genes (413): PTPRG, MVB12B, KRT9, FGFR1, ADAMTSL4, MMRN1, CTSS, LYZ, MCAM, MANBA, ALCAM, GSTP1, ISLR, C1RL, GLIPR2, BLMH, F13B, OGN, GAPDH, CFI, F11, FITM1, HSP90B1, SPP2, CA1, PRG4, CDH1, CNTN3, FLNA, BPGM, ITIH3, COMP, CRISP3, LAMP1, OIT3, HPR, YWHAZ, CTSD, CST6, LDHA, ACE, CA2, APOB, FUCA2, THBS4, SSC5D, FCGBP, H6PD, SERPING1, CNTN4, APOD, EXTL2, MASP2, F13A1, SELENBP1, FAM20C, HABP2, PRSS1, C6, TNXB, DPP4, IL6ST, PCDH18, ART4, BST1, VWF, SAA2-SAA4, CFHR3, PDLIM1, CFHR4, CP, PGLYRP1, YWHAE, COL6A1, KNG1, TGFBI, DBH, DSC1, PI16, DEFA1B, KRT5, GOLM1, SERPINF2, ADA2, CST3, VASN, CETP, APOE, SERPINA1, APOL1, CHI3L1, HP, ALB, PTPRF, APMAP, LGALS3BP, APOC3, MET, PTGDS, TPM1, PFN1, BASP1, CCL14, ENG, FUCA1, APOA2, SEMA4B, TTR, APOA4, RNASET2, CD44, ADGRG6, LAMB1, GPLD1, MMP9, S100A7, MIF, FGL1, VNN1, CFH, ADGRF5, ACTB, CFHR2, CADM1, PLA2G7, PTPRS, EXT1, KIT, CDH2, CTSZ, SERPINA11, MST1, MSLN, MASP1, MEGF8, COL6A3, CNTN1, RNASE4, IGL, ANPEP, ACAN, BTD, AXL, DAG1, C8G, LYVE1, CRP, NCAM2, COL3A1, ERAP1, CPQ, HLA-B, MBL2, TMSB4X, F5, CPB2, GP1BA, SERPINA3, KRT1, SLC3A2, ITIH4, TFRC, PLXNB2, CFP, H2AC6, ORM2, PLTP, MED30, C4BPB, LPA, AMY2A, ADGRL4, C4BPA, AGT, CORO1A, FAM3C, GP6, KRT10, CD84, DCD, EFEMP1, ANG, HBD, TGFB1, COLEC11, ENO1, ICAM2, PVR, IGK, FCN2, CSF1R, CPN2, MSN, IGFBP6, A2M, CALR, FKBP1A, C7, CTSL, SOD1, RARRES2, LTBP1, KRT14, CTSA, PROZ, FSTL1, GP5, MAN2A1, SHBG, LRP1, CPN1, PIGR, AMBP, PRG2, VCAN, ENPP2, PF4, C4A, GNPTG, CACNA2D1, ORM1, PON1, TF, VTN, VIM, C1R, MRC1, SH3BGRL3, F2, PSAP, PGLYRP2, EXT2, BLVRB, HBB, DPT, KRT6A, RTN4RL2, PCSK9, PTPRJ, PROCR, CD109, FERMT3, OAF, LILRA3, C2, IGFBP3, CKM, C9, CDH6, TNC, HPSE, HBA2, NCAM1, FGA, SPARCL1, TPM3, SERPINA5, F12, B3GNT2, SNED1, CTSF, COL1A1, CHGA, ROBO4, SERPINE1, NID1, TUBA1C, ST3GAL6, C4B, HGFAC, IGFBP7, COL18A1, SERPINA10, AOC3, CD248, PRDX2, FLT4, CD55, JCHAIN, KLKB1, CD5L, CBLN4, NRP2, NPC2, VCL, SELENOP, GSR, TIMP2, EEF1A1, FN1, MMP2, SERPINA4, CDHR5, GPNMB, OSMR, PAM, PODXL, FCN3, CR2, MGP, TXN, ACTA2, PNP, ITIH1, IGFBP2, ADAMDEC1, TKT, LRG1, MAN1A1, CDH5, GC, IGF2R, PF4V1, NIF3L1, RNASE1, ALDOB, ACTG1, APOC4, APOM, PCYOX1, APOA1, ADAMTS13, CLEC3B, MARCO, C8B, DPEP2, OLFM2, CTSB, IGFBP5, HNRNPCL2, MYL1, PLXNB1, HPX, ITIH2, VCAM1, A1BG, FGB, AFM, DSG2, KCTD12, PKM, C4B_2, HSPG2, LTF, MDH1, NEO1, FBLN1, PRKCSH, AK1, PCOLCE, C5, SERPIND1, RNH1, APCS, S100A8, PTMA, CRTAC1, PLG, LBP, NECTIN1, CPAMD8, APOF, CD163, HSPA5, TLN1, SPARC, P4HB, ENPEP, ABI3BP, H2BC5, NRCAM, NME1-NME2, RBP4, SERPINC1, PTPRC, GUCA2A, FCGR3A, FETUB, THBS1, H4C11, C1S, COLEC10, KRT2, IGFBP4, ITGB1, HRG, PRDX6, C3, ALDOA, PEBP4, APOC1, FCGR3B, C8A, LCP1, FAP, B3GNT6, MPO, ICOSLG, GSS, PROS1, PGK1, CFHR1, CD58, ART3, TREML1, LDHB, ATRN, CNTFR, BCHE, HSP90AA1, GPX3, F10, QSOX1
